Paper: PMC11821612
Source: Rummagene, which extracts columns of genes from supplementary tables. Genes are given as human symbols even where the study used another organism, and not in the table's order.

Column: fpsyt-16-1414015.nxml-Table_2-Protein; Table2.xlsx-Sheet1-Protein
Genes (5): BMP1, F9, ITIH3, PSMB4, SIGIRR

Column: Table3.xlsx-A1-Gene
Genes (21): ACAT2, CACNA1B, DCLK3, HOMER1, HTR6, KCNN3, LIMK2, LINGO1, MCHR1, NEK4, NME2, PACSIN2, PBRM1, PDF, PREX2, PRKCA, RASGRP1, RPS6KA2, SLC12A5, STK4, XPNPEP3

Column: Table3.xlsx-A2-probeID; Table3.xlsx-A2-Gene
Genes (25): B3GAT1, BRAF, CACNA1I, CD47, CDKN2D, DCBLD1, GNL3, HTR6, ITIH3, KCNC3, KMT2E, LIMK2, MRM2, MYH7B, NDUFS2, NEK4, NT5C, PDF, PI3, PPIG, PROZ, ST13, SUMO2, WNK2, XPNPEP3

Column: Table3.xlsx-A3-probeID; Table3.xlsx-A3-Gene
Genes (11): B3GAT1, CD47, DCBLD1, PDF, PI3, PRKAG1, PROZ, RCE1, REV1, XPNPEP3, XRCC3

Column: Table3.xlsx-A4-Gene
Genes (14): BRD2, CD40, EPHB2, ESR2, FURIN, LAMB2, NEK4, NR3C1, PRMT6, PSMB7, SENP7, SLC12A5, SLC30A9, XRCC3

Column: Table3.xlsx-A5-probeID; Table3.xlsx-A5-Gene
Genes (34): ACVR1B, ADO, ANKK1, CDC25B, DCBLD1, EP300, ESR2, ESYT2, GAPVD1, GNL3, HLA-DQA1, HTT, ITIH3, MEX3C, NEK4, NOTCH4, NR1D1, NT5C2, PPP3CA, PRMT6, PSEN2, PSMB4, PTCH1, PTGES3, SERPING1, SIRT1, SLC29A3, STK24, TANC2, THRA, TMX2, TUBB, TXK, ZNF165

Column: Table3.xlsx-A6-probeID; Table3.xlsx-A6-Gene
Genes (14): ADO, ANKK1, DCBLD1, ESR2, KCNG2, MYBPC3, NT5C2, PRMT6, PSEN2, PTCH1, SIRT1, SLIT1, STK24, TMX2

Column: Table3.xlsx-A7-Gene
Genes (43): ABCC3, ALOX5AP, BRD2, CACNA1B, CD40, CPD, CYP2R1, DCLK3, FURIN, GABRA6, GLRA3, HLA-DQA1, HLA-DQB1, HOMER1, HR, HTR6, KCNB1, LIMK2, MCHR1, MRM2, NDUFA10, NEK4, NME2, NT5C, PACSIN2, PBRM1, PC, PDF, PDHB, PPP1R18, PPP1R1B, PREX2, PRKD2, QPCT, RASGRP1, RCE1, RPS6KA2, SLC12A5, SLPI, SPSB2, STK4, TNFSF13, XPNPEP3

Column: Table3.xlsx-A8-probeID; Table3.xlsx-A8-Gene
Genes (53): ABCB1, AGER, AGRP, ATIC, B2M, B3GAT1, BRAF, CERKL, CSK, CYP17A1, CYP2R1, DAGLA, DCBLD1, EGR2, ETV5, F5, FAAH, GAPDH, GGCT, GLI1, GNL3, HLA-DQB1, HTR6, ILF3, ITGA4, ITIH3, KMT5A, MCHR1, MRM2, MYH7B, NDUFA13, NDUFA2, NDUFS2, NEK4, NT5C, PDF, PI3, PKD2L1, PMM2, POLR3G, PPIG, PRDX5, PROZ, PSMB10, RABGAP1L, RCE1, SLC22A3, SOAT1, SPSB2, ST13, SUMO2, TUBB, XPNPEP3
